Gene lists read by software from the paper's tables and supplementary files (Rummagene). Names were converted to human gene symbols, whatever the organism studied; row order is not kept.

Genes (35): DOT1L KRAS SETDB1 PARP1 PBRM1 NCOR2 NHERF1 SIN3A LIFR TRRAP MUC4 ERCC2 GPRC5D SMARCA1 LAMA5 CSTF2T SMARCA4 DCHS2 CHGB DAZAP1 HOXD8 ARID2 TP53 SMARCA2 AMH CD6 RAVER1 SYNCRIP TDG BMP2K TET2 LRP1B ATM TSEN54 DLL4
Column: fonc-14-1453895.nxml-Table_1-Gene

Paper: PMC11668654
